Source: Rummagene, which extracts columns of genes from supplementary tables. Genes are given as human symbols even where the study used another organism, and not in the table's order.

Genes (25): ADPRS, ANKS6, ARRDC3, CCDC14, CFAP58, COL8A2, ELAVL4, ERLN, GNAI1, ITGB4, KYAT3, LINGO3, LRRC32, LSM7, MAP7D1, NIPBL, PDE5A, PEAK3, RECQL5, SAP30BP, SMIM5, SPPL2B, TEKT2, TMPRSS9, TRAPPC3
Column: Table2.XLSX-Table_2_Suppl-Unnamed_4
Caption: heritability estimates for each trait and general GWAS information. Complete GWAS results for all **2**  Click here for additional data file

Genes (38): ADAMTS15, ADAMTS8, ADCYAP1, AP5B1, CAPN1, CAST, EFCAB11, EIF4E3, ERAP1, ETV3, FGD1, GAL, GNL3L, GUCY2F, KAT5, MAP4K2, MRGPRF, NMUR1, NRXN2, OVOL1, PPP6R3, PROK2, PTN, PYGM, RAB21, RASGRP2, RELA, RNASEH2C, SCYL1, SF1, SNX32, SORL1, SPDYC, STARD13, TDP1, TPCN2, YES1, ZNF619
Column: Table3.XLSX-Table_3_Suppl-Unnamed_4
Caption: heritability estimates for each trait and general GWAS information. Complete GWAS results for all 2**3**  Click here for additional data file

Paper: PMC5681485
